Paper: PMC6498486
Source: Rummagene, which extracts columns of genes from supplementary tables. Genes are given as human symbols even where the study used another organism, and not in the table's order.

Column: 12967_2019_1891_MOESM5_ESM.xlsx-Upregulated_WikiPathways-Genes
Caption: were indicated, and the complete results of the analysis are presented in Additional file **5**  Additional file 5: Table S4. The results of the functional enrichment analyses performed with the Enrichr tool. WikiPathways, GO Biological processes, ChEA and GeneAtlas categories for the up- and downregulated genes in response to IA-rupture are included. The table consists of an enriched term, the number of input genes in the pathway (overlap), the p value (p < 0.05), the z score, the combined score (computed as logarithm from p value from the Fisher’s exact test multiplied by the z score of the deviation from the expected rank), and the names of overrepresented genes
Genes (8): CR1, FCGR2A, GRB10, IL1R1, IL4R, NFIL3, RALB, TLR1

Column: 12967_2019_1891_MOESM5_ESM.xlsx-Upregulated_WikiPathways-Unnamed_7
Genes (11): CD55, FLOT2, FOS, GRB10, IL1R1, IL1R2, IRAK3, KCNH7, LIMK2, NFIL3, TLR8

Column: 12967_2019_1891_MOESM5_ESM.xlsx-Upregulated_WikiPathways-Unnamed_8
Genes (9): CFLAR, F5, FOS, GRB10, IL1RAP, IRAK3, LILRB3, MAPK14, NAMPT

Column: 12967_2019_1891_MOESM5_ESM.xlsx-Upregulated_WikiPathways-Unnamed_9
Genes (5): FOS, IL1RAP, LILRB3, MAPK14, PROK2

Column: 12967_2019_1891_MOESM5_ESM.xlsx-Upregulated_GO_BiolProcess-Genes
Genes (18): ANXA3, ASPH, BCL6, CR1, FOS, IFITM1, IL4R, NFIL3, PGS1, PHC2, RALB, SLC11A1, SLC22A4, TLR1, TLR8, TRIM25, UBE2D1, WDFY3

Column: 12967_2019_1891_MOESM5_ESM.xlsx-Upregulated_GO_BiolProcess-Unnamed_7
Genes (30): ACSL1, ALPL, ANXA3, AQP9, AVIL, BCL6, CR1, DOK3, FOS, HRH2, IL4R, IRAK3, KCNH7, MAPK14, MCTP2, MMP25, PROK2, RNF149, S100A8, SLC11A1, SLC22A4, SLC6A6, SLC8A1, TECPR2, TGFA, TLR5, TLR8, TRIM25, UBE2D1, WDFY3

Column: 12967_2019_1891_MOESM5_ESM.xlsx-Upregulated_GO_BiolProcess-Unnamed_8
Genes (31): ACSL1, ALPL, ANXA3, AQP9, ASPH, BASP1, BCL6, CD55, CFLAR, FCGR2A, FOS, GRB10, IL1R1, IRAK3, KCNJ2, LILRB3, LIMK2, MAPK14, NAMPT, NFIL3, PROK2, S100A8, SLC11A1, SLC8A1, SORL1, SRPK1, TGFA, TLR5, TLR8, TRIM25, UBE2D1

Column: 12967_2019_1891_MOESM5_ESM.xlsx-Upregulated_GO_BiolProcess-Unnamed_9
Genes (20): ACSL1, AVIL, CD55, CFLAR, FOS, IL1R1, IRAK3, KCNJ2, MAPK14, NIBAN1, PROK2, S100A8, SLC11A1, SLC26A8, SLC8A1, SORL1, TGFA, TLR5, TLR8, UBE2D1

Column: 12967_2019_1891_MOESM5_ESM.xlsx-Upregulated_GO_BiolProcess-Unnamed_10
Genes (17): AQP9, CD55, CFLAR, CSNK1A1L, FOS, IL1R1, IL1R2, IRAK3, KCNJ2, LILRB3, MAPK14, NUMB, PROK2, S100A8, TLR5, TLR8, TRIM25

Column: 12967_2019_1891_MOESM5_ESM.xlsx-Upregulated_GO_BiolProcess-Unnamed_11
Genes (9): CD55, FOS, IL1R2, IRAK3, MAPK14, SLC26A8, SORL1, TLR5, TLR8

Column: 12967_2019_1891_MOESM5_ESM.xlsx-Upregulated_GO_BiolProcess-Unnamed_12
Genes (8): CSNK1A1L, FOS, IL1RAP, IRAK3, MAPK14, S100A8, SORL1, TLR5

Column: 12967_2019_1891_MOESM5_ESM.xlsx-Downregulated_WikiPathways-Genes
Genes (15): CAMK2D, CCND2, DUSP5, ITK, LCK, PPP3CC, PRIM2, PRKCH, RBM3, RFC3, RPL18A, RPS4X, TRAF1, TRAF5, ZAP70

Column: 12967_2019_1891_MOESM5_ESM.xlsx-Downregulated_WikiPathways-Unnamed_7
Genes (14): ICAM2, IL7R, ITK, LCK, PPP1R14B, PRKCH, PRKCQ, RPL22, RPL5, RRM1, STAT4, TRAF1, TXK, ZAP70

Column: 12967_2019_1891_MOESM5_ESM.xlsx-Downregulated_WikiPathways-Unnamed_8
Genes (17): AKT3, BCL2, BIRC3, CD28, DYRK2, ETS1, IL7R, NPM1, PPAT, PPP3CC, PRKACB, PRKCQ, RPL13, RPS27, STAT4, STMN1, WWP1

Column: 12967_2019_1891_MOESM5_ESM.xlsx-Downregulated_WikiPathways-Unnamed_9
Genes (13): AKAP5, AKT3, BCL2, CD3G, DDX24, LCK, PATJ, POLR3E, PRKCQ, RASGRF2, RBBP7, RPL18A, RPSA

Column: 12967_2019_1891_MOESM5_ESM.xlsx-Downregulated_WikiPathways-Unnamed_10
Genes (11): AKT3, CD28, EXOSC9, ITGA6, POLR1E, PRKACB, PRKCQ, RPL22, RPL38, STMN1, SYTL2

Column: 12967_2019_1891_MOESM5_ESM.xlsx-Downregulated_WikiPathways-Unnamed_11
Genes (10): AKAP1, CD247, ITGB7, PDE6B, RASGRP1, RPL14, RPL18, RPL22, SPN, STMN1

Column: 12967_2019_1891_MOESM5_ESM.xlsx-Downregulated_WikiPathways-Unnamed_12
Genes (8): APRT, BIRC3, CCND2, ICOS, PUM3, RASGRP1, RPL10A, RPL13

Column: 12967_2019_1891_MOESM5_ESM.xlsx-Downregulated_GO_BiolProcess-Genes
Genes (36): ALMS1, BCL11B, BCL2, CAMK2D, CAMK4, CD2, CD27, CD28, CRY1, DNAJA3, DUSP5, EXOSC9, FEN1, GOT1, GPR183, IL23A, INPP4B, ITK, LCK, MDFIC, NCOR2, NMT2, NPM1, PLEKHA1, PRIM2, PRKCH, PTCD3, RANBP1, RPL5, RPS4X, S1PR1, SLC25A15, SNX25, SPN, TRUB1, ZAP70

Column: 12967_2019_1891_MOESM5_ESM.xlsx-Downregulated_GO_BiolProcess-Unnamed_7
Genes (53): AKT3, BCL11B, BCL2, CAMK2D, CAMK4, CD2, CD28, CD3G, CRY1, DNAJA3, DOCK9, DPP4, DUSP5, DYRK2, EXOSC2, FEN1, GCNT4, GIMAP5, GPR183, IL23A, INPP4B, ITK, LCK, MDFIC, MIF, NMT2, NOP58, NPM1, OSGEPL1, PDE6B, PEX3, PLEKHA1, PPIH, PRKCH, PRKCQ, RBM3, RFC3, RHOH, RORA, RPL22, RPL5, RUVBL1, S1PR1, SLC25A26, SPN, TNFAIP8, TNIK, TRAT1, TSEN15, VEZT, ZAP70, ZBTB25, ZNF287

Column: 12967_2019_1891_MOESM5_ESM.xlsx-Downregulated_GO_BiolProcess-Unnamed_8
Genes (54): BCL11B, BCL2, CAMK4, CD2, CD247, CD28, CD3D, CD3G, CD5, DDX47, DYRK2, EVL, EXOSC9, FEN1, GIMAP5, IL23A, IL7R, ITGB7, LCK, LPIN1, LSM4, MDFIC, MIF, NMT2, NOP58, NPM1, PDE6B, PPIA, PPIH, PPP3CC, PRKACB, PRKCQ, RASGRP1, RBBP7, RFC3, RORA, RPL14, RPL22, RPL23A, RPS27, RPSA, RPUSD2, RRM1, S1PR1, SLC38A1, STMN1, TAOK3, TRAF5, TRAT1, TSEN15, TXK, UTP20, YLPM1, ZAP70

Column: 12967_2019_1891_MOESM5_ESM.xlsx-Downregulated_GO_BiolProcess-Unnamed_9
Genes (40): AKAP1, BCL2, BRIX1, CD27, CD28, CD3D, DDX47, DHRS3, DNAJA3, EPHA1, ETS1, EXOSC9, GIMAP5, GPR183, IKZF3, IL23A, IL7R, LCK, LIME1, MIF, NELFCD, OSGEPL1, PDE6B, PPIA, PPIH, PPP3CC, PRKACB, PRKCQ, RASGRP1, RPL18A, RPL22, RPL23A, RPSA, STMN3, TRAT1, TRMT6, TRMT61A, TXK, UTP20, ZMYND11

Column: 12967_2019_1891_MOESM5_ESM.xlsx-Downregulated_GO_BiolProcess-Unnamed_10
Genes (41): AKAP5, BCL2, CAMK4, CD247, CD28, CD3D, CD5, DDX47, DNAJA3, EPHA1, GIMAP5, HEATR1, ICAM2, IKZF3, IL23A, IL7R, LAX1, MDFIC, MIF, NCOR2, NELFCD, POLR3E, PPIA, PRKCQ, RASGRP1, RBBP7, RHOH, RORA, RPL10A, RPL22, RPL23A, RPSA, S1PR1, SNX25, SPN, SSBP1, TRAF1, TRIB2, TRMT61A, TSEN15, TXK

Column: 12967_2019_1891_MOESM5_ESM.xlsx-Downregulated_GO_BiolProcess-Unnamed_11
Genes (39): BIRC3, CAMK4, CD2, CD247, CD27, CD28, CD3G, DDX47, DPP4, EPHA1, EXOSC2, FARS2, GIMAP5, IKZF3, IL23A, IL7R, ITGA6, LAX1, LPIN1, LSM4, MIF, NCOR2, POLR3E, PPIA, PPM1K, PRKCQ, RASGRF2, RHOH, RORA, RPL10A, RPL14, RPS4X, RPSA, SPN, SSBP1, STMN3, TNIK, TRIB2, TSEN15

Column: 12967_2019_1891_MOESM5_ESM.xlsx-Downregulated_GO_BiolProcess-Unnamed_12
Genes (35): BCL2, BIRC3, BUD23, CAMK4, CD2, CD247, CD27, CD28, CD3D, CD3G, DPP4, EPHA1, GIMAP5, HEATR1, IL7R, ITGB7, LAX1, LIME1, LMAN1, LSM4, PPIA, PPIH, PTPN4, RASGRP1, RBM3, RHOH, RORA, RPL10A, RPL13, RPS27, RPS4X, SPN, TRIB2, ZAP70, ZMYND11

Column: 12967_2019_1891_MOESM5_ESM.xlsx-Downregulated_GO_BiolProcess-Unnamed_13
Genes (31): BCL2, BIRC3, CD2, CD247, CD28, CD3D, CD3G, DPP4, EPHA1, GIMAP5, ICOS, IL7R, LAX1, LCK, LPIN1, LSM4, MIF, PPIA, PRKCQ, RASGRP1, RORA, RPL18A, RPL23A, RPL38, RPS27, RPS4X, RPSA, SIT1, TRIB2, UTP20, ZAP70

Column: 12967_2019_1891_MOESM5_ESM.xlsx-Downregulated_GO_BiolProcess-Unnamed_14
Genes (33): BIRC3, CD27, CD3D, CD5, ETS1, FARS2, GIMAP5, HABP4, ICOS, IKZF3, IL7R, LAX1, LCK, LIME1, MIF, MRPS9, NELFCD, PEX3, PRKCQ, PTPDC1, RASGRP1, RBFA, RPL14, RPL18A, RPL23A, RPS27, RPS4X, RPSA, SIT1, STMN1, TRMT6, UTP20, ZAP70

Column: 12967_2019_1891_MOESM5_ESM.xlsx-Downregulated_GO_BiolProcess-Unnamed_15
Genes (28): CD2, CD247, CD3D, CD5, DNAJA3, EXOSC9, FARS2, GIMAP5, ICOS, IKZF3, IL23A, ITGA6, LAX1, LCK, MIF, PEX3, RBFA, RPL13, RPL14, RPL18A, RPL23A, RPL38, RPS27, RPS4X, SRPRB, TRIB2, ZAP70, ZMYND11

Column: 12967_2019_1891_MOESM5_ESM.xlsx-Downregulated_GO_BiolProcess-Unnamed_16
Genes (24): BIRC3, CD5, DNAJA3, DPP4, EXOSC2, EXOSC9, GPR183, IKZF3, IL23A, LAX1, LCK, LIME1, MIF, PDF, PPIA, PRKCQ, RPL13, RPL14, RPL18, RPL18A, RPL38, RPS27, SRPRB, ZAP70

Column: 12967_2019_1891_MOESM5_ESM.xlsx-Downregulated_GO_BiolProcess-Unnamed_17
Genes (28): BCL2, BIRC3, CAMK4, CD2, CD28, CD3D, DNAJA3, GPR183, IKZF3, IL23A, LAX1, LCK, PEX3, PPIA, PRKCQ, RBL1, RPL10A, RPL13, RPL14, RPL18, RPL18A, RPL38, SIT1, SRPRB, SYTL2, TRIB2, TRMT6, ZAP70

Column: 12967_2019_1891_MOESM5_ESM.xlsx-Downregulated_GO_BiolProcess-Unnamed_18
Genes (18): BCL2, CD2, CD28, DNAJA3, DPP4, GPR183, IL23A, LCK, PPIA, PRKACB, PRKCQ, RPL13, RPL14, RPL18, RPL18A, RPL38, SRPRB, ZAP70

Column: 12967_2019_1891_MOESM5_ESM.xlsx-Downregulated_GO_BiolProcess-Unnamed_19
Genes (17): BCL2, BUD23, CD247, CD28, DNAJA3, DPP4, EXOSC9, IL23A, IL7R, ITGB7, LCK, PRKCQ, RPL13, RPL14, RPL18, RPL38, ZAP70

Column: 12967_2019_1891_MOESM5_ESM.xlsx-Downregulated_GO_BiolProcess-Unnamed_20
Genes (17): BCL2, CAMK4, CD247, CD28, CD5, DNAJA3, EXOSC2, IL7R, LCK, POLR3E, PRKCQ, RPL13, RPL18, RPL38, SRPRB, UTP20, ZAP70

Column: 12967_2019_1891_MOESM5_ESM.xlsx-Downregulated_GO_BiolProcess-Unnamed_21
Genes (16): ABCE1, BCL2, BIRC3, CD247, CD27, CD28, CD5, ICOS, IL23A, IL7R, LCK, RPL14, RPL18, RPL38, SRPRB, TRMT61A

Column: 12967_2019_1891_MOESM5_ESM.xlsx-Downregulated_GO_BiolProcess-Unnamed_22
Genes (9): CD27, CD28, EXOSC2, GPR183, IL23A, ITGB7, PRKCQ, RPL13, RPL18

Column: 12967_2019_1891_MOESM5_ESM.xlsx-Downregulated_GO_BiolProcess-Unnamed_23
Genes (8): CAMK4, CD247, DNAJA3, GPR183, IL7R, PRKCQ, RPL38, SRPRB

Column: 12967_2019_1891_MOESM5_ESM.xlsx-Downregulated_GO_BiolProcess-Unnamed_24
Genes (7): BCL2, CAMK4, CD247, DNAJA3, IL7R, RPL18, RPL38

Column: 12967_2019_1891_MOESM5_ESM.xlsx-Downregulated_GO_BiolProcess-Unnamed_25
Genes (6): BCL2, CD28, DNAJA3, ICOS, IL7R, NELFCD

Column: 12967_2019_1891_MOESM5_ESM.xlsx-Downregulated_GO_BiolProcess-Unnamed_26
Genes (5): BCL2, CD28, HNRNPA1, ICOS, IL7R

Column: 12967_2019_1891_MOESM5_ESM.xlsx-Downregulated_GeneAtlas-Unnamed_9
Genes (5): ANKRD36, DDX47, OSGEPL1, RORA, RPL38

Column: 12967_2019_1891_MOESM5_ESM.xlsx-Downregulated_GeneAtlas-Unnamed_10
Genes (5): ADD3, NCOR2, NUCKS1, RASGRF2, WDR3

Column: 12967_2019_1891_MOESM2_ESM.xlsx-LMN_transcripts-Associated_Gene_Name; 12967_2019_1891_MOESM2_ESM.xlsx-LMN_transcripts-Gene_ID
Caption: ratio of the mean folds of standardized expression levels of lymphocyte-related genes (BCL11B, CCR7, CD**2**)  Additional file 2: Table S2. The specific IA-altered transcriptional variants of genes used for L/MN index calculation. The L/MN index was calculated as the ratio of the mean folds of standardized expression levels of lymphocyte-related genes (BCL11B, CCR7, CD2, CD27, CD3D, CD3E, CD8A, and KLRB1) to those of monocyte-and-neutrophil-related genes (ANXA3, ARG1, CD14, GYG1, FCGR1A, FCGR2A, IRAK3, and MMP9). L = lymphocyte-specific gene; M = monocyte-specific gene
Genes (15): ANXA3, ARG1, BCL11B, CCR7, CD14, CD2, CD27, CD3D, CD3E, CD8A, FCGR2A, GYG1, IRAK3, KLRB1, MMP9

Column: 12967_2019_1891_MOESM4_ESM.xlsx-summary-data-stats-Gene_ID
Caption: by one-way ANOVA with clinical status (RAA, RAC, C) as the factor. There were **4**  Additional file 4: Table S3. ANOVA results of expression profiling of transcripts regulated in response to IA rupture in peripheral blood. A table summarizing the results of the one-way ANOVA (FDR < 0.001) for the clinical status as the factor (RAA, RAC, C). The table contains the fold change of difference between the groups for each regulated transcript. Transcripts were annotated using the Ensembl gene database
Genes (369): ABCD2, ABCE1, ABHD14A, ABLIM1, ACSL1, ADD3, AGK, AKAP1, AKAP5, AKT3, ALMS1, ALPK1, ALPL, AMIGO1, ANKRD36, ANKRD36B, ANKRD36C, ANXA3, AP3M2, APMAP, APRT, AQP3, AQP9, ARHGEF40, ARL4C, ASPH, ASPRV1, ATP8B2, AVIL, B4GALT5, BASP1, BCL11B, BCL2, BCL6, BIN1, BIRC3, BRIX1, BTAF1, BUD23, CAMK2D, CAMK4, CAND1, CCND2, CCNJL, CD2, CD247, CD27, CD28, CD3D, CD3G, CD5, CD52, CD55, CD96, CDR2, CFLAR, CLEC2D, CLRN1, CNTNAP3, COPS8, CR1, CREB5, CRY1, CSNK1A1L, CYSTM1, DDX24, DDX47, DDX55, DENND11, DENND2D, DGCR6L, DHRS3, DNAJA3, DNAJC21, DNLZ, DOCK9, DOK3, DPP4, DUSP5, DYRK2, DYSF, ELF2, EML5, ENTPD1, EPHA1, ESYT1, ETS1, ETS2, EVL, EXOSC2, EXOSC9, F5, FAAH2, FARS2, FCAR, FCGR2A, FEN1, FLOT2, FNBP4, FOS, GABPB2, GALNT12, GCNT4, GIMAP5, GIMAP7, GLT1D1, GOT1, GPR174, GPR183, GPR27, GRAP, GRB10, GZMM, HABP4, HAUS4, HEATR1, HNRNPA1, HNRNPA1L2, HRH2, HYCC2, ICAM2, ICOS, IFFO2, IFITM1, IFT38, IGIP, IKZF2, IKZF3, IL1R1, IL1R2, IL1RAP, IL23A, IL4R, IL7R, INPP4B, IRAK3, IRF2BPL, ITGA6, ITGB7, ITK, KCNA3, KCNH7, KCNJ15, KCNJ2, KIAA0825, KIF1B, KLF12, KLHL2, LAX1, LBH, LCK, LDHB, LEO1, LILRA6, LILRB3, LIME1, LIMK2, LIN7A, LMAN1, LMNB1, LPIN1, LRATD2, LRBA, LSM4, LSMEM1, MAB21L3, MAGEH1, MANSC1, MAPK14, MBOAT2, MCEMP1, MCPH1, MCTP2, MDFIC, MEGF9, MFSD6, MGAM2, MIF, MIPEP, MLLT3, MMP25, MORC4, MRFAP1L2, MRPS9, MSL1, MTERF4, NAMPT, NECAB1, NELFCD, NEMP2, NFIL3, NIBAN1, NIPAL3, NIT2, NMD3, NMT2, NOP58, NPM1, NQO2, NR2C2AP, NRBF2, NSUN7, NUCKS1, NUMB, OLAH, OSBPL1A, OSGEPL1, OXCT1, OXNAD1, P2RY10, PAPLN, PATJ, PDE6B, PDF, PEBP1, PEX3, PGS1, PHC2, PIGK, PIGL, PLEKHA1, PLIN4, PLXNC1, POLR1E, POLR3E, PPAT, PPIA, PPIH, PPM1K, PPP1R14B, PPP1R16B, PPP1R3B, PPP3CC, PPP4R1, PRIM2, PRKACB, PRKCH, PRKCQ, PROK2, PTCD3, PTPDC1, PTPN4, PTPRCAP, PUM3, PVRIG, PYGL, RALB, RANBP1, RASGRF2, RASGRP1, RBBP7, RBFA, RBL1, RBM3, RBM47, RCAN3, REM2, RFC3, RHOH, RNF149, RNF175, RORA, RPL10A, RPL13, RPL14, RPL18, RPL18A, RPL22, RPL23A, RPL38, RPL5, RPS27, RPS4X, RPSA, RPUSD2, RRM1, RTN3, RUVBL1, S100A8, S1PR1, SELENOM, SEPTIN1, SEPTIN6, SFMBT2, SFXN1, SHISA5, SHISAL2A, SHOC1, SIT1, SLC11A1, SLC22A15, SLC22A4, SLC25A15, SLC25A26, SLC26A8, SLC2A3, SLC38A1, SLC6A6, SLC8A1, SLFN12L, SLFN13, SLFN5, SNX25, SORL1, SPN, SRPK1, SRPRB, SSBP1, STARD4, STAT4, STMN1, STMN3, SUCLG2, SULT1B1, SYTL2, TAOK3, TAS2R39, TAS2R40, TBC1D4, TECPR2, TGFA, TLR1, TLR5, TLR8, TMEM14A, TMEM204, TNFAIP8, TNIK, TRABD2A, TRAF1, TRAF5, TRAT1, TRIB2, TRIM25, TRMT6, TRMT61A, TRUB1, TSEN15, TSLIG3B, TTC27, TTC39B, TTC39C, TXK, TXLNG, UAP1, UBE2D1, UBXN2B, UTP20, VEZT, VPS13A, WDCP, WDFY3, WDR3, WWP1, XYLT2, YLPM1, ZAP70, ZBTB25, ZCCHC4, ZMYND11, ZNF287, ZNF428, ZNF48, ZNF483, ZNF510, ZNF608, ZNF649, ZNF880, ZNF891

Column: 12967_2019_1891_MOESM4_ESM.xlsx-summary-data-stats-Associated_Gene_Name
Genes (370): ABCD2, ABCE1, ABHD14A, ABLIM1, ACBD6, ACSL1, ADD3, AGK, AKAP1, AKAP5, AKT3, ALMS1, ALPK1, ALPL, AMIGO1, ANKRD36, ANKRD36B, ANKRD36C, ANXA3, AP3M2, APMAP, APRT, AQP3, AQP9, ARHGEF40, ARL4C, ASPH, ASPRV1, ATP8B2, AVIL, B4GALT5, BASP1, BCL11B, BCL2, BCL6, BIN1, BIRC3, BRIX1, BTAF1, BUD23, CAMK2D, CAMK4, CAND1, CCND2, CCNJL, CD2, CD247, CD27, CD28, CD3D, CD3G, CD5, CD52, CD55, CD96, CDR2, CFLAR, CLEC2D, CLRN1, CNTNAP3, COPS8, CR1, CREB5, CRY1, CSNK1A1L, CYSTM1, DDX24, DDX47, DDX55, DENND11, DENND2D, DGCR6L, DHRS3, DNAJA3, DNAJC21, DNLZ, DOCK9, DOK3, DPP4, DUSP5, DYRK2, DYSF, ELF2, EML5, ENTPD1, EPHA1, ESYT1, ETS1, ETS2, EVL, EXOSC2, EXOSC9, F5, FAAH2, FARS2, FCAR, FCGR2A, FEN1, FLOT2, FNBP4, FOS, GABPB2, GALNT12, GCNT4, GIMAP5, GIMAP7, GLT1D1, GOT1, GPR174, GPR183, GPR27, GRAP, GRB10, GZMM, HABP4, HAUS4, HEATR1, HNRNPA1, HNRNPA1L2, HRH2, HYCC2, ICAM2, ICOS, IFFO2, IFITM1, IFT38, IGIP, IKZF2, IKZF3, IL1R1, IL1R2, IL1RAP, IL23A, IL4R, IL7R, INPP4B, IRAK3, IRF2BPL, ITGA6, ITGB7, ITK, KCNA3, KCNH7, KCNJ15, KCNJ2, KIAA0825, KIF1B, KLF12, KLHL2, LAX1, LBH, LCK, LDHB, LEO1, LILRA6, LILRB3, LIME1, LIMK2, LIN7A, LMAN1, LMNB1, LPIN1, LRATD2, LRBA, LSM4, LSMEM1, MAB21L3, MAGEH1, MANSC1, MAPK14, MBOAT2, MCEMP1, MCPH1, MCTP2, MDFIC, MEGF9, MFSD6, MIF, MIPEP, MLLT3, MMP25, MORC4, MRPS9, MSL1, MTERF4, NAMPT, NCOR2, NECAB1, NELFCD, NEMP2, NFIL3, NIBAN1, NIPAL3, NIT2, NMD3, NMT2, NOP58, NPM1, NQO2, NR2C2AP, NRBF2, NSUN7, NUCKS1, NUMB, OLAH, OSBPL1A, OSGEPL1, OXCT1, OXNAD1, P2RY10, PAPLN, PATJ, PDE6B, PDF, PEBP1, PEX3, PGS1, PHC2, PIGK, PIGL, PLEKHA1, PLIN4, PLXNC1, POLR1E, POLR3E, PPAT, PPIA, PPIH, PPM1K, PPP1R14B, PPP1R16B, PPP1R3B, PPP3CC, PPP4R1, PRIM2, PRKACB, PRKCH, PRKCQ, PROK2, PTCD3, PTPDC1, PTPN4, PTPRCAP, PUM3, PVRIG, PYGL, RALB, RANBP1, RASGRF2, RASGRP1, RBBP7, RBFA, RBL1, RBM3, RBM47, RCAN3, REM2, RFC3, RHOH, RNF149, RNF175, RORA, RPL10A, RPL13, RPL14, RPL18, RPL18A, RPL22, RPL23A, RPL38, RPL5, RPS27, RPS4X, RPSA, RPUSD2, RRM1, RTN3, RUVBL1, S100A8, S1PR1, SELENOM, SEPTIN1, SEPTIN6, SFMBT2, SFXN1, SHISA5, SHISAL2A, SHOC1, SIT1, SLC11A1, SLC22A15, SLC22A4, SLC25A15, SLC25A26, SLC26A8, SLC2A3, SLC38A1, SLC6A6, SLC8A1, SLFN12L, SLFN13, SLFN5, SNX25, SORL1, SPN, SRPK1, SRPRB, SSBP1, STARD4, STAT4, STMN1, STMN3, SUCLG2, SULT1B1, SYTL2, TAOK3, TAS2R39, TAS2R40, TBC1D4, TECPR2, TGFA, TLR1, TLR5, TLR8, TMEM14A, TMEM204, TNFAIP8, TNIK, TRABD2A, TRAF1, TRAF5, TRAT1, TRIB2, TRIM25, TRMT6, TRMT61A, TRUB1, TSEN15, TSLIG3B, TTC27, TTC39B, TTC39C, TUBGCP5, TXK, TXLNG, UAP1, UBE2D1, UBXN2B, UTP20, VEZT, VPS13A, WDCP, WDFY3, WDR3, WWP1, XYLT2, YLPM1, ZAP70, ZBTB25, ZCCHC4, ZMYND11, ZNF287, ZNF428, ZNF48, ZNF483, ZNF510, ZNF608, ZNF649, ZNF880, ZNF891

Column: 12967_2019_1891_MOESM1_ESM.xlsx-qPCR_results-Gene
Caption: Design Tool (Life Technologies) and were run on the CFX96 Real-Time system (BioRad). Overall, **1**  Additional file 1: Table S1. Validation of different biotypes of transcriptional variants regulated in response to IA rupture. Selected transcriptional variants (from the list included in Additional file 4: Table S3) were validated by using qPCR. The results are presented as the fold change with respect to the control group with a standard error of the mean (n = 10 to 14). Significant differences in the main effects from one-way ANOVA for the clinical status factor
Genes (9): ACBD6, CCND2, CFLAR, ELF2, HEATR1, HPRT1, PLEKHA1, PPP1R16B, TRAF1

Column: 12967_2019_1891_MOESM6_ESM.xlsx-cuffdiff-isoforms-summary-gene_id
Caption: splicing or alternative promotors after the correction for number of tests performed (Additional file **6**)  Additional file 6: Table S5. The results of pair-wise differential expression analysis of samples in each group using Cuffdiff. Three comparisons are presented: C vs RAA; C vs RAC, RAA vs RAC. At the transcript-level 148 differential expressed units were identified (q-values < 0.05). The analyses at the levels alternative exon splicing and alternative promoter usage did not provide significant results
Genes (101): ABI3, ACSL1, ADGRG3, ADM, ALPL, ANXA3, AQP9, ARG1, ARHGEF40, ASPH, ATP9A, BASP1, BCL2A1, BCL6, BMX, BTNL8, CA4, CASP5, CD177, CDK5RAP2, CLEC4D, CLEC4E, CLRN1, CNTNAP3, CR1, CSNK1A1L, DAAM2, DEFA3, DHRS9, DYSF, ECHDC3, FCAR, FGD4, FKBP5, FLT3, FMN1, FPR2, GCA, GRB10, HECW2, HYCC2, IFI27, IFT56, IL18R1, IL18RAP, IL1R1, IL1R2, IL1RAP, IRAK3, KCNE1, KCNH7, KCNJ15, KLHL2, KREMEN1, LIPN, LMNB1, LRG1, MAK, MANSC1, MGAM, MGAM2, MMP25, MMP8, MMP9, MSL3, MTARC1, NAMPT, NECAB1, NLRC4, NSUN7, OLAH, ORM1, OSBPL1A, PADI2, PFKFB2, PFKFB3, PRMT5, PROK2, RFX2, RNF175, S100A12, S100A8, SHOC1, SIPA1L2, SLC11A1, SLC22A4, SLC37A3, SLC8A1, SLPI, SORL1, ST6GALNAC3, SULT1B1, TAS2R39, TAS2R40, TLR5, TMTC1, TPST1, VNN1, VSIG4, WDFY3, ZNF608

Column: 12967_2019_1891_MOESM6_ESM.xlsx-cuffdiff-isoforms-summary-gene
Genes (100): ABI3, ACSL1, ADGRG3, ADM, ALPL, ANXA3, AQP9, ARG1, ARHGEF40, ASPH, ATP9A, BASP1, BCL2A1, BCL6, BMX, BTNL8, CA4, CASP5, CD177, CDK5RAP2, CLEC4D, CLEC4E, CLRN1, CNTNAP3, CR1, CSNK1A1L, DAAM2, DEFA3, DHRS9, DYSF, ECHDC3, FCAR, FGD4, FKBP5, FLT3, FMN1, FPR2, GCA, GRB10, HECW2, HYCC2, IFI27, IFT56, IL18R1, IL18RAP, IL1R1, IL1R2, IL1RAP, IRAK3, KCNE1, KCNH7, KCNJ15, KLHL2, KREMEN1, LIPN, LMNB1, LRG1, MAK, MANSC1, MGAM, MMP25, MMP8, MMP9, MSL3, MTARC1, NAMPT, NECAB1, NLRC4, NSUN7, OLAH, ORM1, OSBPL1A, PADI2, PFKFB2, PFKFB3, PRMT5, PROK2, RFX2, RNF175, S100A12, S100A8, SHOC1, SIPA1L2, SLC11A1, SLC22A4, SLC37A3, SLC8A1, SLPI, SORL1, ST6GALNAC3, SULT1B1, TAS2R39, TAS2R40, TLR5, TMTC1, TPST1, VNN1, VSIG4, WDFY3, ZNF608
